Paper: PMC8776708 (part 1 of 2)
Gene lists read by software from the paper's tables and supplementary files (Rummagene). Names were converted to human gene symbols, whatever the organism studied; row order is not kept.

Column: DataSheet1.docx-1-gene
Caption: Click here for additional data file
Genes (10): FGFBP2 MYL4 C11orf96 DPEP1 TAGLN MEF2C COL11A1 WFDC1 AMD1 TNMD

Column: DataSheet1.docx-2-gene
Caption: Click here for additional data file
Genes (7): SOX2 HES1 COL11A1 MYL4 CTNNB1 SOX11 DPEP1

Column: DataSheet1.docx-3-gene
Caption: Click here for additional data file
Genes (25): COL21A1 HAPLN1 COL1A1 CCDC3 COL11A1 ASPN FRZB COL4A1 EDIL3 CFHR1 WFDC1 LRRC17 COL15A1 COL6A3 POSTN COL4A2 EMID1 TNN DKK3 PRSS23 COL5A2 SFRP1 RBP4 INHBA MDK

Column: DataSheet1.docx-4-ID
Caption: Click here for additional data file
Genes (7): SOX2 ID1 CTNNB1 SOX11 HES1 DPEP1 MYL4

Column: Table2.xlsx-young_population1-Unnamed_5
Caption: Click here for additional data file
Genes (1023): LAMP1 CCDC80 A4GALT CD164 NDFIP1 FAM180B PSAP CHPT1 P4HA2 RPS19BP1 PI16 IGDCC4 CD63 CAPG ANGPTL1 LGR4 PLAC9 SMPD1 C15orf61 FGL2 COL3A1 ELANE PAM CILP CYB5R3 LRRN4CL OLFML1 FAM114A1 CREBRF MTCH1 SEC61A1 SPON2 SURF4 HOXD11 PTGIS PSMB1 PRADC1 GLUD1 AKR1C2 CIB1 PLEKHJ1 ALCAM KRTCAP2 MRPL41 HTRA3 ZNF385A PELO LMNA AMOTL2 CPVL ZFP91 EEIG1 FNIP2 RHOQ DSEL IFNGR2 SHISA5 MRPL18 GTF2A2 KLF6 CARHSP1 TMED4 SEC61G SLITRK4 TRIP4 GYG1 PDE7A PGRMC2 LAMTOR1 CELF2 OLFML3 ANAPC11 KDSR KLHDC3 TPM1 SDF4 LHFPL2 ANKRD28 ITGA5 TLNRD1 MAP3K8 AHNAK SCARA5 TPRG1 SESN2 PCDH18 KMT2C LTBP3 FNDC3B ABLIM1 RTN3 PPP1R12A HSPA12B TCTN1 NDUFA1 AKR1C1 TMEM147 C14orf132 CCND2 CRY1 MGST3 AP3S1 ADGRD1 RIPK2 CLDN11 SWAP70 PALM CLIC1 CDK16 PMP22 PAPLN ATP6V1F OSTF1 NUCB2 NDUFB9 ITGA11 EFEMP2 ADAMTS2 CRABP2 ANGPTL5 TCN2 MYL12B RHEB NDUFB10 KAZALD1 ACAT1 DAG1 SEMA3C HEBP2 CLTC ADM FOXN3 HINT2 NTN1 ANGPTL2 FCGRT ASAP2 CD47 RCN3 CTSA AHNAK2 TMBIM1 GNB2 CORO1C TSPAN4 SLC43A3 SLPI MGST1 HUNK LASP1 S100A11 OPTN RNF130 SERP1 RABAC1 RENBP ADAMTSL4 NPDC1 CHCHD2 ACKR3 MYOF IRX3 MAPT TUFT1 VEGFB TADA3 KGD4 MGAT1 URM1 CARD19 DEXI SH3GLB2 THBS2 NOVA1 PLP2 TMSB10 APRT PRDX4 OAF BCL7B SLC41A3 LTBP4 UBE2J1 KLHDC8B PXDC1 COL1A2 TRIOBP SH3PXD2B BLVRB KDELR3 SYPL1 FBN1 DBN1 MYL6 PDLIM2 PDK2 BAG3 CRIP1 TMEM243 PRRG3 CRYL1 PDLIM5 COX5A KDELR1 AIDA CCDC51 LGR5 ANXA4 BASP1 CAPNS1 GAS6 UGP2 COPS9 CLIP1 SCYL1 GRINA ACBD3 NPEPPS VGLL3 HOXA10 FILIP1L GNAS ZDHHC7 BACE2 TIMP1 FSTL3 CAPZB FAM180A P4HB CD81 MXRA8 RBPJ ARF5 LVRN CHPF SNX3 CD276 PODN SH3D19 SEMA3E CTSB COL6A2 TGFBR2 TMEM70 CTNNA1 NT5E NAXE CCBE1 C17orf58 CD59 SLC25A4 CAMK1D ZNF622 HSPB8 SSC5D THBS1 APP PCBP1 TFDP2 TMEM237 VKORC1 NAAA GJA1 POLD4 YBX3 SCARA3 HYCC1 MYC S100A6 MAP1A SLIT3 HGSNAT IL6ST LOX DBI HDAC7 IL13RA1 IRF2BP2 FAP SFRP4 SLC66A3 PRELID1 TMUB1 PDLIM7 ISOC2 DKK1 CHRD ARL8B UAP1 RB1CC1 PDLIM1 SMS SERF2 PPIC AUTS2 AUP1 MINDY2 C1R SOD3 RHOBTB3 CCNY RAB32 SEMA3D CD68 KIF1B RGS10 METRNL DBP EMC10 MYADM QSOX1 ATOH8 PRR13 TEN1 HSD3B7 ZNF503 SNX21 PTGES HIVEP2 CSNK2B MSX1 MYDGF SNX9 ADAM15 TENT4B TNFAIP2 DSTN C1QTNF2 TRIO DST ENO1 TLE5 FSTL1 PINK1 UBR4 TPM3 SVEP1 GDF15 S100A13 MRPL14 RNF7 PEAK1 ELOVL1 SIAH2 HIGD2A LAMP2 MAP2K3 SVBP GPRC5A THBS3 IRS1 SLC38A2 SH3BP5 PROS1 CRYAB RALY NENF NDUFV2 REXO2 CISD3 NTAN1 EIF2AK3 ADGRA2 CREB5 PXN ALDH3A2 GNAI2 POLR2E UBE2B XPNPEP2 RTL8C ACTG1 SASH1 FBLN7 TUBA1C OST4 TGFB2 TMEM43 NDRG1 ABL2 MMP2 ADAMTS5 RIOK3 WEE1 UCHL1 CDA CHLSN CSF1 DEDD2 GPX4 ILK DDAH2 CLU ORAI3 SMIM19 CMTM3 CHMP1A GALNT15 ADH1B VAMP5 UBE2D2 KCNJ8 COX7A2 ABHD14A LRRC8A PLD3 MPG TPM4 OLFM1 APLP2 MCUB PRSS23 CLTB RTN4 PLTP PKDCC TNXB CWC15 RAMP2 ZYX YWHAG CACYBP LAMC1 MARVELD1 CTSZ FSCN1 SOCS1 TMED10 SDCBP OAZ1 PLS3 AVPI1 SEC24A PSMA7 AKR7A2 DUSP22 FKBP10 SMAD3 LAMB2 HSPA6 C6orf132 LOXL1 TMEM109 SPARC LTBP1 GLT8D1 CHRDL1 NDUFA11 AP1S2 HMOX1 ARHGAP1 SERPINH1 MCOLN3 DNASE2 TPPP3 NNMT ZDHHC12 SLC29A1 MZT2B ABI1 PHGDH TFG TIMP2 SNRPG NTN4 ATOX1 INSR MIEN1 POMP ATP5MK TP53I11 GLRX MAP1B MEDAG HPGD STK24 SMURF2 TMED3 SERTAD2 ACOX1 XG SERPING1 FKBP9 MAPRE2 AFF1 FAM174C S100A10 CFD CHIC2 FGFR1 STIM1 PREB CTDSP1 C1orf21 SMIM14 SERPINF1 CTSD HINT1 IGFBP6 DPP7 CDC42 ADIRF CHMP4B DPYSL2 SLC48A1 GPAA1 MMP23B REV3L ACTR3 SPATA13 MFAP4 CKB MCL1 ATP2B4 MEST TIMP3 PLAAT3 EMP3 HEXB BAG1 MRPL37 HM13 PDGFRB C1QTNF1 RALA MIF4GD AKR1C3 CHP1 ERCC1 CYB561 H2AJ CERCAM LMF2 GUSB SH3GLB1 SH3BGRL3 HDLBP TUBA1A TUSC3 RAB1A SESTD1 AGTR1 PRKAG2 PDGFRL ARHGAP32 OMD CPE TAGLN2 FAM89B PGLS ABL1 AXL WDR1 ARF6 JMJD8 CCNDBP1 AGTRAP TUBB6 LRRC59 RTRAF MSN MBNL2 TGFBR3 VCAN NPC2 ATF3 HSPH1 NBL1 DLGAP4 SPAG17 RETREG1 PNKD CAP1 LAMTOR4 NDUFS8 LONRF1 RAB33A TUBA1B CSTB RAB2A DSE PDK4 RHOA CD55 YWHAQ SIRT2 ACTB GNA13 CAPN1 ADAM9 ADD3 CCDC107 POLR2L SLC39A3 CTSK SMOC2 CORO1B SPOCK1 PDPN SCAMP2 CCT4 CADM3 CNKSR2 ANK2 SEC23A CD99 LARP6 HSPG2 MAN2B2 FLNB IGSF10 PRRX2 FBLN5 CLEC3B ZFAND2A ABHD12 GTF3A MEGF6 HDGF EFS NSMCE1 FIBP LNPK SSR1 GLIPR2 PDIA3 LUM EPN1 CALM1 SP5 UBL5 NUCB1 SLC39A14 YIF1A TXNL4A ATP6V1B2 NOP10 ZNF706 ADAM33 CTSL PLPP1 GOLGA4 NTRK2 TPST1 RBM7 NQO2 ITGB1BP1 MRC2 GPX3 YWHAH VAT1 UBE2D4 BBC3 CBR1 BST1 ANXA5 DHRS3 DPP4 MPST MITF CCDC6 FHL2 MTDH LOXL4 POLR2J COL12A1 FHL1 SRSF2 S100A3 ARL6IP5 ROBO3 MFGE8 MAF1 ADI1 METTL26 TMSB4X S100A4 NFIC KRT10 UGDH ANG TENT5A LDAF1 UQCR10 CCDC50 HLA-C RAB6A COMT GALNT12 MTSS1 HSPB2 ARHGDIA FOXO1 PTGFR TCF7L2 DPYSL3 MRPS34 BIN1 PPP1R12B PKN1 GYPC TRIP10 MRPL23 IQGAP1 PPTC7 FAM234A SUMF1 FBXW5 LATS2 GABARAPL1 CPEB2 SLC30A1 GPNMB CAST TAOK1 KDELR2 CALHM2 FBXW7 EMCN FLNC TSC22D2 ASAH1 COX5B SELENOM BLOC1S1 KDM7A FXYD5 UQCRFS1 EMP1 QPCT PMVK IL17D PRKD3 DAP CD151 SSNA1 HRCT1 PTTG1IP AURKAIP1 DNAJB4 CAB39L FIS1 DCN ALDOA FZD7 LIMS2 FAXDC2 PGAM1 MGP SLC37A3 LSM2 RNH1 RRAGD CDV3 PLPP3 TMEM258 RAC1 PCOLCE SEC61B PAQR3 PRG4 COPZ2 GFRA1 SLC39A13 TAX1BP3 MMP14 PPP1CA MARCHF2 LAMTOR2 SLC10A3 WASF2 MANF STXBP6 CCN5 RAB3IL1 APH1A CTSF ELOB ATRAID RAB5C CREG1 CAVIN1 ARFGEF3 VSIR AEBP1 ACKR4 UBL3 ATP1A1 NDUFB4 MASP1 ITGBL1 CST3 CTHRC1 PCOLCE2 PFN1 HERPUD1 MFAP5 TP53I3 EBP SERTAD1 CHID1 MICOS10 ATL3 SLC35F6 SOX9 LRP10 ELN MAN1A1 GALNT16 GTF2H5 CACUL1 RECK CD70 SELENOW ITGAV LRRC75B ANXA1 TUBB MANBAL TGFB1I1 SUN1 TRAM1 EMX2 ZBTB43 C1QTNF4 NR3C1 BSG KLHL21 RRAS RAB11B TPRG1L COPRS TXNDC15 FEM1C GAS1 ADA CAPN2 JOSD2 ADCY7 HAS1 CP DOCK11 GSTP1 ANXA2 CPB1 AKR1A1 EEA1 CHORDC1 GFPT2 LIMA1 LMO2 GUK1 PTGFRN SIRPA LRPAP1 ZDHHC9 PRCP LGALS1 BRI3 RWDD1 MATN2 TMA7 SNX7 NAGLU MAF MTURN RAI2 DNM1 FKBP8 SLC38A10 PDLIM4 UST KLHL24 FGFBP2 ERGIC1 MMP27 FBLN1 TRIM25 INSIG1 GIPC1 PSD3 ATP6V0E1 ARL2 CA12 TAFA5 SLC38A1 CRAT OLFML2B RFK ST3GAL5 CTDNEP1 PCBD1 CMBL ATP5F1E ISLR STRN3 SSBP4 TSPAN8 COX6A1 STUB1 FTH1 TMEM14B NUPR1 EMILIN2 PIEZO2 IVNS1ABP CKAP4 TCIRG1 GNS ITGB5 RBMS1 TMEM219 SERPINB6 TNFAIP6 JTB PIGT MAP7D1 STMP1 AKR1B1 CDIPT ANXA11 PPL ALDH1A1 SLC41A2 ARHGAP21 CREB3L1 RARG VASN ITIH5 FTL S100A16 CD248 OSR2 PCNX2 ANKRD12 IGFBP5 PPIB FN1 ATP6V0E2 C1QTNF3 PCYOX1 TCAF1 RER1 PDE4DIP TWF2 SH3GL1 HCFC1R1 AP2S1 PLEKHF1 FUCA2 NINJ2 CYBRD1 GRN MXRA7 ABCC9 FBLN2 STOM GOLIM4 TMEM160 RAB9A HTRA1 PLBD2 YIPF3 GLG1 MATN4 PAMR1 HEXA ZNF524 MPC2 FEZ1 YWHAB COL1A1 KRAS GLRB LRRC2 AGAP1 NCOA7 NIBAN1 LGALSL TBC1D12 COX7A1 AOX1 LRP1 CES1 PCSK5 NDUFB7 RRAGC LSM3 DCTN2 WIPI1 GSN EHD2 SPAG9 PPP1R14B SELENOS FABP3 EHD4 TNFSF12 CNOT8 PLEKHA3 RNF103 SPRING1 AQP1 ARPC2 KLF3 RNF19A SUN2 ARL8A SDHAF1 PDGFD CD34 PPP2R1A ATP6V0D1 TIMM8B TSPO CAPS EFHD2 CTTN LGALS3 CPQ PICALM SGCA ECM1

Column: Table2.xlsx-young_population2-Unnamed_5
Caption: Click here for additional data file
Genes (1547): GTF2H5 DKK2 KCTD12 RBMS3 XPC ZNF280D ESF1 VAMP2 ARHGAP29 ATP5IF1 NSMCE4A SELENBP1 ITPA STEAP2 MRPL20 ASAH1 ATL3 ZMAT3 COL6A1 SPCS2 EI24 NDUFA8 PRR5 SREK1 C1QTNF6 TMEM123 CLEC2A DARS1 WWTR1 NAA20 EAPP PLXDC2 RAB40B PRDX3 ACP5 MEOX2 NARS1 PWP1 SKI NDUFB2 COA5 LAMA2 ZKSCAN1 HLA-G SLC2A3 XXYLT1 CLEC2B ARPC1B ANXA11 LAMTOR2 IFI27 SH3BGRL MIB1 VPS25 FAH PRAF2 WBP1L SLC6A6 ARPC4 LSM7 PSMB5 STAT3 NDUFS6 ATP5F1A TPM4 STK24 PTPRG PARL SBDS SFT2D1 MXD4 PMP22 PHPT1 PTGDS PFDN4 GABARAPL2 ATXN1 ATRX CENPW RARS1 TMEM214 LRRC15 FADS1 HSPA5 CORO1B HOOK3 SDC4 LBH RILPL2 TRMT112 GDI2 LGALS1 SEC24D GPX1 AMOTL2 PLEC GSTM3 UQCRC1 PSMB1 TAGLN2 PPP1CA RND3 TOLLIP BMI1 JUND TCIM KDELR2 MRPL52 ARRDC3 PKIG CYP26B1 PRRX2 AXIN2 CCN1 ERI3 SNRPB2 PPIB MRPS7 H2BC12 DIRAS3 ARL6IP4 PSMA7 ATP5MK GYG1 HMGN3 RNF217 LAMB2 TTR PRSS12 SNAI1 ITM2C CTSD PLBD2 EFNA5 TMED9 RNF115 UNC50 SMIM19 INHBB NDUFB10 RCAN2 MTIF3 TNFRSF11B HMGB1 RAMP1 IK DNAJC8 LAPTM4B MOXD1 ALG5 NTM TMT1A GRINA APLP2 PSMG3 NDUFA6 PYURF CBX3 NDUFV1 SRPRB CD81 ANGPTL5 FNDC1 JUNB FTH1 SH3YL1 CDH13 CORO1C KLF13 CCAR1 RAB2A AIMP1 ATP6V1E1 NRBP1 ARMCX3 CPNE3 LRP11 SLC52A2 IMPACT STMN3 TMBIM6 COL15A1 ITGB5 HCFC1R1 ENHO C11orf24 RRAGA KIFC3 FRMD4B UBE2L3 CPNE2 ZCCHC24 CMTM6 HOXB2 PHACTR3 PMEPA1 ELOB YIPF5 PDCD6 F10 HMGN2 NSMCE3 CORIN HSP90B1 RSU1 PEMT SLC71A2 TMEM167B BNIP3L CCND1 MTCH2 BET1 ZFP36 CPE GSTO1 ZFP36L2 CALM1 WIF1 OLFM2 MRPL57 XRN2 NEXN DPM1 PSMD8 TXNDC17 NDUFS4 CD109 CYP20A1 FNTA TMA7 STAT2 ARSD MRPL55 SLIT3 RPN1 COX7A2L DYNLT3 ADIPOR1 COMMD1 PJA2 SUMO1 FKBP9 PDZRN3 COMTD1 MDFI STC2 SDF2L1 COX7A1 ABCA5 HLA-A HSPA1A DSTN RDX PODN BASP1 DMAC1 APP P4HB SLC35B1 CHMP2A RNH1 LSM5 METTL5 ANXA2 SCAMP2 MYO1D ISG15 SELENOH MRPS22 PCMT1 HABP4 JKAMP CLTA SPARC NAPA PDPN RAB31 SLC44A1 CHMP5 CALR CLEC11A GINM1 NUDT1 CNN2 PSMB7 SERPINF1 TIMP3 TMEM43 NBL1 SOD1 COL23A1 RCN1 FIBIN PGRMC1 HSD17B12 ASIP ENPP1 POLR2C HMGN1 DBNL ANXA7 MT1X TMEM14B WASHC4 POLR2K MYO1B TNC PLTP BCAP29 COX5B HIKESHI MRPS14 ETFA GPSM2 COL18A1 SNAP23 MEF2A TGFB1 ARF4 GLT8D1 CANX PSMB3 TMEM160 TMEM126A SLC35B2 GLDN COPZ2 ENG CSNK1A1 RFC1 KLF2 SNF8 SRP54 SYNGR1 DUSP1 RHOB ZNHIT6 NQO2 FADS3 MRGPRF PKD1 SSBP1 PLGRKT SAT2 FUT8 VDAC3 SAR1A ITGB1 FAM229B TMEM230 GRHPR MGST3 SDHB VPS29 FEZ2 EMX2 GRIA3 FAM50A YWHAQ ANO6 DAP FHL1 MRPS15 TMEM126B TIMP1 YAP1 PLOD1 RCN3 RGS3 PTGER2 SRPK2 GREM1 NIPSNAP3A ARLN CPD MRC2 UBR4 PDXK GUK1 PERP METTL23 NDUFAF3 CERCAM FKBP5 ABHD2 COX8A OGFRL1 OLFML1 TMEM52 CRLS1 REV3L TPGS2 SLC2A4RG ZNF292 HSBP1 XBP1 EHD2 CRELD2 CMSS1 MLEC CUTA DPYSL2 SERPINH1 PRDX4 PPP2R1A CPXM2 DYNLT1 OGFOD3 ARL6IP5 PET100 MFGE8 NELL2 TMEM141 COL4A2 LSM3 CCPG1 TAX1BP1 BCAR1 UBE2F NME3 RAB22A NDUFAB1 SYTL2 CXCL14 PPT1 MMP14 FYN OSR1 PDCD10 PLS3 AQP1 PHIP TMED10 NDUFS7 ACTR2 PLEKHA5 SCAND1 FUCA2 ACTN1 GALK1 TLE4 STC1 PRKACA SEC13 NDFIP2 XRCC6 NDFIP1 STAT1 COMMD7 GRAMD2B CDC123 EFS TMEM9 SGCG CISD3 LAMP1 TAX1BP3 LDLR CTSH DEF8 COL16A1 CSGALNACT2 NDUFB11 AP2A2 ZNHIT1 AKR1B1 AKR1C3 PSMB10 MEGF6 ATP5ME VCAN NUAK1 MRPL3 SPG21 FIBP CD46 PHLDB2 SAR1B PTBP2 CHPF ENO1 RPL26L1 SRP72 AEBP1 GTF3A CNTN1 MT1E LSAMP ANPEP SSNA1 TCEAL4 ARL3 MPC2 PAPSS1 GNAI1 BST2 GAS6 ILK MEAF6 CD47 ANXA5 CSTB FUOM PSAP EID1 VPS28 PRR13 IL16 PCSK1N LRPAP1 POLR2G C1orf198 TWIST2 SNAPIN MRPL34 OAT SPATC1L COPB1 TTC39C DOCK9 FRZB PSMC1 PDGFRB COX6B1 SYPL1 COPS9 FAM204A DHRS7 TMEM255B NKD2 ACP1 AP2S1 DAAM2 SRI PARVA COX7A2 ROBO2 ALDH7A1 TMEM9B MCEE KDELR3 CHCHD3 PAM CDC14B NME4 SHISA4 MGST2 SCOC ANXA4 LYPLA1 DAD1 CD99 VDAC1 DEGS1 LDLRAD4 SREK1IP1 GCC2 LOXL2 GPX7 CASP1 COPE RBPJ RASL11B OS9 COL13A1 CHD9 DPM3 POMP C1QTNF3 RBFOX2 TYMP AK1 RGS2 TIMM8B GSTP1 PEBP1 PEBP4 ZEB1 NUCKS1 SFXN3 GLIPR2 ACAT1 MTPN RTRAF YPEL2 MVB12A ALDOA HSPB1 LARP7 CCDC124 IRS2 DPYSL3 CCN2 H2AJ ADIRF NRN1 FOS CHMP3 LAMC3 FBXW5 TLE1 NDUFB4 PREX2 CNPY2 CBX5 ZNF521 ZNF395 ELAVL1 DPM2 CD63 SUMO3 THBS3 PSMC3 HDLBP MICOS10 ACTB ELN ATP2B1 EIF4E2 ANAPC11 RPL39L SPATA18 STX8 ACKR4 ESYT2 TWSG1 PCNA CAP1 CD151 GOLGA7 SFRP2 PDZD11 TMCO1 WASHC3 TMEM248 ARPC5 SELENOM THBS2 C1R TMEM98 GGPS1 MSRB3 AIDA SEL1L SEC23A TCEAL3 LAPTM4A KRTCAP2 COPZ1 DCXR POLR2L CHST14 RCN2 IFI6 ITFG1 PPIG NDUFC1 PEF1 DAZAP2 GAA RECK HAGH SELENOS TMEM50A PTEN NDUFA5 ATP5MC1 HSD17B10 PTPRS SPCS1 ECHDC2 IFI27L2 SKP1 SMARCE1 ZFAND6 CAV2 CRIP1 HSPB7 SH3PXD2A GLO1 PSMD7 PPIH F2R ITIH5 CYC1 ENTPD1 DPP4 NIPSNAP2 GPR153 RALBP1 ERH SMAP1 ATP5F1C CFLAR RSPO1 TRAPPC1 EMP1 CIB1 RTF2 ZBTB20 PSMA4 LY6E TRAPPC3 RAB11A THOC2 SDHC CMTM3 UFD1 SMPD1 NKTR DRAP1 CZIB TPBG JCAD THBS1 MRPL15 PDGFRA ATOX1 GOLGA2 RAPH1 AKR7A2 IGFBP4 GLOD4 MYO6 CRIM1 RHOA EIF2S2 LEPR DDB2 CD44 MFAP2 FGFR2 RGCC CRTAP PLOD3 NDUFV2 ATAD1 SPRY1 VKORC1 H1-0 PGAM1 HM13 PEPD F13A1 TRIAP1 MSRB2 SEC61G YIPF3 EMC3 TBCB ENSA PPIA HPGD C1D SUMF1 ERGIC2 ARHGAP18 NDUFC2 COMMD4 CCDC107 COXFA4 ZFYVE21 MED4 NOL7 P4HA1 SRPX TMEM59 CLU CTSZ PTPN11 LIX1L PHB1 CES1 SNX7 TRAM1 TMED4 CIRSR USO1 VCF2 ADH5 YIPF4 MAN1A2 KIF5B TIMP2 NDUFS8 YIF1A SGCD IRX5 DDOST MKKS ACTR10 SCP2 PTGS2 SERPINE2 HPF1 TCF4 FST LUM FRMD6 ARL4C TRIP6 FLNA FXYD1 ISCU MAP4 SMIM7 NDUFS5 CYB5R3 PDGFD CHMP2B PPP1R7 AGTRAP C1QBP SEC63 MUC12 MORF4L1 ARPC3 ATP5PD SLIRP PIK3R1 DYNLRB1 GALNT16 SURF1 SSR1 MRPS26 HEATR5A DST PPIC DUSP23 NFIX CAT TXNDC12 CRISPLD2 NUCB2 RSPO3 CAV1 PTN TPP1 ITPRIPL2 SF3B2 TANC1 THRAP3 IDH3G MRPL13 TEN1 UBE2V2 PHF20 CAPZB APBB2 TECR LMAN1 HLF SEC61B ZFTRAF1 APCDD1 FTL POLR2E SEC62 UBE4B JAZF1 TP53I13 NICOL1 OLA1 MARCKS PCOLCE GTF2I CHST12 PLEKHG1 DCTD ACADVL THSD4 CUEDC2 IFT20 MMP27 CRABP2 LEPROT CAVIN3 NDUFA1 DYRK4 XG RCAN1 SCARF2 ATP5PF SH3D19 DKK3 AMZ2 COPS8 MMP2 COL1A1 TPR EXTL2 ERLEC1 TSC22D1 FAM120AOS WDR41 ZNF704 ATP5MC3 CEP15 TSPAN5 RASD1 MYL12A CERS2 PKM SLC39A7 TSNAX UBB PDGFC DUSP6 WDR45 AHRR ARL1 FKBP10 PGF RHBDD2 FBN1 GPX8 MOB3B KCNK2 TMEM179B STEAP1 ABI2 EBP LYPLAL1 ETV5 PTK7 ENY2 C11orf58 GADD45A PPDPF PIP4P2 C1S WLS CHCHD2 DDX46 CREB3L2 RDH11 ARF5 C5orf15 ALDH3A2 BDH2 NUDT22 PYCR1 DHCR24 ACVR2A PDIA6 ATOH8 NDN PRMT2 MTSS2 PREX1 EFCAB14 SCARB2 POLR3GL CTSO COL5A1 NEDD8 MTX2 CDC42EP3 MRPS11 C19orf53 PARVB LAMB1 WIPI1 LSM1 CRIP2 PLAGL1 PNKD MYL12B CCSER2 CPXM1 SGCA ROMO1 CHCHD10 CHURC1 OSTC LRRFIP2 COA3 ETFRF1 TWF1 CAPS PPIE IDS COL1A2 CNIH4 RNASEH2C SARAF ZRANB2 NEMF PDIA3 CAPG ANTXR1 NDUFA12 ARFGEF3 SWI5 RGS16 NUBP2 HDAC2 HEBP2 MMP23B MTDH CFAP410 LRIG1 TM9SF2 THBD MYLK PLPP1 UBAC2 TMEM147 TRPS1 YIF1B GAS1 ID3 NAAA HOMER3 TMEM50B CMPK1 DNAJC19 AP3S1 ANKRD12 TUBB2A PTPA HTRA1 CFL1 PRRC1 COPS7A SUGCT NTAN1 POSTN AOPEP MPC1 TUBA1A RAB7A CNN3 ANKH MAGED1 ARL2BP COMP MICOS13 SPTSSA ABI3BP CLTC PAPPA ST3GAL4 TM9SF3 WIPF1 RNF7 TIMMDC1 COPS6 SMIM29 ATRAID FAAP20 PLD3 PDLIM2 SHISAL1 KIAA0930 MCRIP2 BLVRB FH MAP7D3 NFKBIZ EPHB6 PSMA3 CYSTM1 ECHDC1 CKAP4 VCAM1 PROS1 ZNF385D SPCS3 CP ECHS1 MLLT1 RIN2 MARVELD1 DNPH1 REEP5 SDHD MVD SEMA3D AGPAT2 CYB5R1 ATP6AP2 NKD1 BRI3 PRELP LAMP2 GNAS MTLN UROS JUN NPTX2 GLUL UQCC2 CYBRD1 RBM3 EFEMP2 SERINC1 SERTAD4 TMED3 GADD45G CTSB EPHX1 MYDGF PSMB2 CTSK TSC22D3 MAGED2 GAPDH HSD17B14 DCTN6 ZMYND8 TPI1 BHLHE40 NME1 UBL4A SF3B6 TMX4 H3-3A ECM1 C1QTNF7 AP1S2 C1QTNF2 ZNRD2 ATP6V0B WASL GOLM2 ZBTB47 FBLN5 RAB14 MIF COMMD2 MRPL33 COL6A3 ANAPC16 SF3B5 ID1 ATP6V0E1 HIBADH PUS7L MDH1 ANP32A OST4 NREP RHOJ DDX24 TMEM106B GNG11 IFT43 WDR83OS EMC7 AGGF1 DIO2 ETFB FKBP3 GADD45GIP1 RAB18 PAIP2 AGT MOCS2 MRFAP1 CIART LAMTOR5 RHOC MCOLN3 SSR4 TMEM208 P3H1 COMMD3 NDUFA11 KRCC1 PSMB6 KREMEN1 KRT10 TTC3 CD164 FNIP1 CTSA GREM2 TNPO1 PHF20L1 UFSP2 SMOC2 PPCS SPARCL1 ATP5F1B CCDC85B TFPI2 GLUD1 SSC5D PSMD1 SSB PTGIS CD9 HOXA10 C12orf75 NDUFA13 CCBE1 FGD4 MXRA8 ID4 SNX6 FZD1 UQCR10 IDH2 MRPL41 ECM2 ANXA1 MYL6 SRPRA SGCB RAB11FIP2 SRP14 MEA1 OMD CFAP97 C1orf122 FHL3 RSF1 TBX18 ZCRB1 COMT SULF2 MYH10 CYBA COMMD8 CNBP PRXL2C RRBP1 PPFIBP1 ID2 NDUFS3 TMEM220 FKBP7 RAB5C CHD6 PXMP2 ISLR MAGEF1 BLVRA PHYH GORASP2 SPATS2L TGOLN2 SMARCD2 CDKN1C NTN1 HSPA2 FAM107A THOC7 DHX29 SLC17A5 HDAC9 C14orf132 PSMA1 ARHGAP12 CYTH3 HLA-C SMPDL3A RABAC1 TALDO1 DCTN3 BAD BAIAP2 RPS27L ARL16 DGCR6L PMVK OCIAD1 RPN2 PSME2 SCPEP1 GTF2F2 SEC22C UBXN4 ATP5MF ADAMTS2 TMEM14C NCKAP5 ATP5F1E AKR1A1 CKB OCEL1 FOXD1 BACE1 PPA2 MMP11 NUDT3 GLI3 PMAIP1 HP1BP3 TMEM119 UQCRQ CNTFR ALDH3A1 VMA22 PGM1 MTHFD1L MAMDC2 FMOD TMEM167A MAN1A1 PDIA4 BBLN RETREG1 NSRP1 CD302 CCDC167 ATP6AP1 EIF2AK4 MRPS21 FN1 EBAG9 HNRNPK QPCT SRP9 LPAR1 ITM2B ATPAF1 ATP5PB SERF2 BABAM2 PHLDA1 NEK6 FARP1 DGUOK PHACTR2 NT5C3B JTB PSMC5 ROR2 TSPAN4 MESD ZNF428 P3H4 MYH9 SLC39A13 NDUFB1 FIS1 TMEM204 IAH1 XRCC5 COL6A5 BAX ERCC1 STMN1 RALA DNAJC15 FKBP11 PLPP3 PRDX2 COX6C TADA3 SNRPD3 EMC2 UBLCP1 GHITM PDAP1 UBC ATP6V1G1 PIGC SRSF11 MIA3 SDAD1 PYCR2 MTR SVEP1 FAM20C LMNA BSG TNFRSF19 PRUNE2 LIPA HNRNPR GNG12 COL8A2 NDUFB6 BRK1 MLLT3 RNF13 PLXNB2 ZC3H13 BANF1 DPT EDN3 CALU MXRA5 EMC4 RARS2 NUDCD2 MRPL51 GADD45B MFAP4 NFIC MAGEH1 PSMG1 SVIL CCDC25 TGFBI HMCN1 PGK1 NDUFB3 MRPL2 SEC31A EIF4G2 ATXN10 GPNMB LOX TMEM205 PCNP VPS26A PRKAR1A TNNC1 LARS1 FNDC4 COL5A2 DNAJC1 HLA-B STX7 A1BG GLMP ENAH FTO COX16 BMERB1 KLC1 HEXB SAE1 ECH1 NPC2 KANK2 ZFP36L1 HSPB3 NDUFB5 COL4A1 ANTKMT ITGB1BP1 TMBIM1 DDIT4 ARL2 DNAJB11 UFL1 PSMF1 NOP10 PTGS1 WNT16 MRPL21 BGN IRAK1 NFU1 N4BP2L2 DERL2 AUP1 U2SURP EXOSC7 MRPL22 YWHAB TMTC2 ISM1 ERP44 AHNAK2 THBS4 ACTN4 NDUFAF8 TMEM45A CETN2 CATSPERZ DUT TGFBR1 IFI44 CAPZA2 STMP1 PARK7 AP2M1 SNX17 ARF1 NFATC4 EMID1 COL21A1 SOCS2 MBTPS1 FAM114A1 TMEM223 DESI2 DDX1 IFITM3 CDC50A RER1 P4HA2 NDUFB7 EVA1B ADAM33 MORN2 TOM1 RNF146 SKIC8 NR4A1 GOLIM4 MYO10 SERPINI1 MRPL23 DUSP4 GRN PSMA5 MPHOSPH8 AURKAIP1 PTH1R B2M COL3A1 FXYD5 GET3 RBX1 PER1 CTSC PFDN1 MT-CO1 MYL9 PDLIM4 LIMCH1 ARFGAP3 BCAP31 ITGA1 FAM3C HAX1 HIGD1A SEMA5A HEXA GOPC SUCLG1 FKBP2 ITGAE TSPO ATP6V1F QSOX1 DPP7 COL6A2 NAA10 USP8 COL14A1 ADAMTS9 RAB6A SPPL2A UBL5 CALM2 TTC39B AGA TCEAL8 CASK

Column: Table2.xlsx-young_population3-Unnamed_5
Caption: Click here for additional data file
Genes (480): VCAM1 RPL23 GPBP1 HNRNPA1 TIPIN PLIN2 CSRNP2 ICAM4 SOD2 PTTG1 ERN1 NFIA HNRNPA1L2 NFIB LMO4 PLAUR HLA-B TSPYL1 HLA-DPB1 SFPQ SGCE MSC HEXIM1 CDC42EP4 CEBPB RPL36 LAPTM4A DDX3X NFE2L2 TCEAL7 DNAJA1 BTG2 IL1R1 ADAMTS1 IGF1 MYC SLC1A3 RPS8 NAMPT UAP1 RPS27 DNAJB1 RPL7A GTF2B PPDPFL PHLDA1 RPS4X EGR2 COMMD6 IFITM1 RPS13 CCNG2 PABPC1 N4BP2L1 RPL37A EBF1 TMEM176A HSP90AA1 MT-ND3 RPSA2 ABCA6 PLA2G2A UQCRB RPS5 PRRX1 LDB2 ZFAND5 CYCS EPAS1 DDX21 RPL13 RPL22 MT-CO1 REL RPL34 ARL13B RPL27 EIF5 SERPINB9 HEY2 CH25H IER2 NAP1L1 RNASET2 ARID5B PLSCR1 MLF1 G0S2 TNFAIP3 NNMT HAS2 VMP1 EIF3E CYGB ZNF90 HMGA1 CTSH CXCL3 EEF1D UBXN1 TPT1 ATP5MC2 NOTCH3 RPL8 SLIT2 ARRDC4 STMN2 HNRNPC NPM1 MT-CO2 RPL29 ZNF331 RPL5 COTL1 RPS27A JUNB MAFB CCNL1 RPL23A MYLIP GADD45A SPRY2 PRNP BTG1 FABP5 GGT5 FLRT2 RPS2 GPC3 PLEKHA4 CD83 ELL2 RPL30 CIMAP1B MAFF THAP2 FBL ICAM1 EFEMP1 RPS9 SOCS3 RPLP0 DYNLL1 OSMR ERRFI1 NUCLEOLIN CD74 ZC3H12A EML4 CXCL12 EIF3L FOSL2 RPL39 FOSL1 MRPS6 TPM2 RBM8A NBEAL1 TGIF2 TIFA PGF ENPP2 NR2F2 PPP1R10 UGCG MT-ND2 RPS21 RPL4 EGR3 SRPX RPS10 HSPD1 TXLNG IL6 FLT3LG NDRG2 PTGS2 PNRC1 LGALS3BP RPS6 SLC2A3 RPL18A RPL26 TOP1 FGF7 MT-ND4L RPS25 PPP1R15A APOC1 EDNRB RPL9 ARHGAP6 CXCL2 MT-ND4 UBE2S RPS3A WTAP MGP RPS16 RPL36A RPL3 NEGR1 ARC EPHX1 RPS3 BCL3 RPL28 ERO1B IFI16 CYP1B1 PLAAT4 NTHL1 TAP1 LSP1 SEMA4A RPL21 GASK1B SON SIK1 FOSB NR4A3 STING1 POLR1F CBX4 RPL31 DAB2 GLUL IPMK ASXL1 EGR1 TNNT3 LDHB CDC27 YWHAE ABCA9 SNAI2 VEGFA CCL19 ZFP36 HNRNPA2B1 TMEM100 ITM2A HES1 H2AX BRD2 GEM SELENOK AMD1 CFH IL33 U2AF1 IER3 LAMA4 BIRC3 RPL32 RPL18 KLF5 ANP32E TCIM HLA-E ABCA10 RPL27A YME1L1 ST3GAL1 SPSB1 BST2 CEBPD SPARCL1 RSL1D1 RFTN1 SRSF7 CSRP2 NFKBIZ MT2A RPL15 MYOC RACK1 ABHD14B NABP1 RARRES2 KDM6B PFDN5 HILPDA MARCKSL1 EIF4B CBR3 TYMP RPL13A RPS19 RSL24D1 NFKB2 ARL6IP1 HBEGF RPL12 TRAF4 LDHA RPS7 RPS28 RPL19 RPS18 MT1A MT-CO3 FAU IGFBP7 RPL14 C11orf96 SLC25A6 APOL6 SAT1 GDF10 NOLC1 TOMM7 MAP1LC3B CDKN1A PFDN2 PTGDS FOS ADRA2A HES4 PPIF MRPL32 APOD RPL35 F3 RGS16 GRPEL1 EEF1A1 TFPI SLFN11 ABCA8 NOP16 NRP1 UBA52 SNCG TNFSF14 EIF4A3 H3-3B IFITM3 EIF1 TJP2 RPS24 TNFSF13B BTF3 TXNIP NFKB1 BMP4 EIF4A2 MDK PTGER3 ADH1B ST13 CALD1 RPS15A KLHL15 C7 RPL10A CTSC PPP1R15B AKAP12 CCDC146 TRIB1 UBB DDX5 TSPYL2 SH3KBP1 EEF1B2 KMT2E IGFBP3 CHD1 CYB5D1 SYCE1L IRF1 OLFM2 BAZ1A ZNF703 RPL7 RPS15 TSHZ2 DIO2 HNMT LIFR FAM241A NFKBIA NOP56 HSPE1 EIF3H MT-ND5 H2AZ1 RPL36AL SAP18 COL4A1 GADD45B TMEM176B RRAD PELI1 RPSA RPS23 SFRP1 RNF24 CKS2 SLC25A33 VIT NACA CIRBP RPLP2 CD40 MT-ND1 RPS20 IL34 RPL6 PTGER4 RPS29 COL15A1 TIPARP HSP90AB1 SAV1 TRIR SET GLA RPS14 TNFSF10 COX4I2 IGF2 RPLP1 PSME2 ZBTB21 RPL11 RPS12 PSMB9 PLK2 JUN RPL37 ARHGDIB MT-ATP6 ANP32B C1orf54 PIM3 RAN HNRNPH1 CCL2 KHDRBS3 RPL41 SRSF3 ID4 IFITM2 GSTM5 EIF1B ADAMTS4 C6orf62 C3 EPS8 RELB COL4A2 NR4A2 RPL35A NFIL3 EIF4A1 TXN IRF8 HNRNPU MAT2A RPL17 HSPB6 MT-CYB KCTD12 PCF11 PHLDA2 RPL10 MAP1LC3A RPL24 RPL38 NHERF2 APOE RPS11 CXCL1 NOP53 ARL5B STMN1 FMO1 KLF9

Column: Table2.xlsx-young_subpopulation4a-Unnamed_5
Caption: Click here for additional data file
Genes (742): MYO10 TEAD1 CERS6 VSTM4 RASL11B FRMD6 LOXL1 GALNT10 TAOK3 CTNNB1 EIF2A IQSEC1 PRDM1 GPRC5B MDFIC SMAGP EDIL3 SH3KBP1 UFM1 PRSS23 RIMKLB FLRT3 NACA2 EIF4A2 RPL11 RNF152 RPS5 ARHGEF10 PPDPF CBX3 NUAK1 PCDH18 VCAM1 MMP11 ITGB1 COA1 ISG15 CCT3 PPP1R2 DACT1 NUDT11 PAK1 RASSF3 PDCD2 COL5A2 SET TBC1D4 CKS2 RAC3 RPS23 UTRN SGIP1 NLRP1 COL6A1 ACTN4 LRRC17 COX4I1 PRKG1 CNFN STMN1 FOXO3 MCC NME4 KCNIP1 DNAJC4 NBPF1 TIPIN MOB4 ALX4 MIS18BP1 SRM ETHE1 UQCRH H3-3A FGFBP2 AOPEP CDK19 YBEY CYTH3 TLL1 TPM2 PLEKHA4 NCOA1 ATP5F1A INPP5F PNMA1 IKBIP COL5A1 FNBP1L DIO2 RPL15 TTC3 GAPDH CTIF RIN2 RPS24 EIF3F AAK1 RPS2 CCDC34 RNF24 TSPAN3 CTNNAL1 CDKN2C INAFM1 RPL36 LIMCH1 HS6ST2 VIM RPL22 DAP3 ELOVL5 HNRNPA1L2 RBM3 CALU CLN6 GNAO1 PPP1CB CDKN2D RGMA A1BG EDNRA HNRNPA1 TRPS1 PDZRN3 GPC3 ABHD3 ARL5A MTF2 KHDC4 LAMB1 PAN3 SLC26A7 SNRPE STRAP PTPN2 TRIB2 MRPL42 ADAM12 RNF11 IGBP1 COL15A1 RABGGTB TXNL1 BAZ2B SMARCC1 ROBO1 KCNMB4 SOX11 RPL37A WFDC1 RPL12 RPS25 HAPLN3 FOXD1 BTG2 SETD5 CHST7 APEX1 CSDE1 TMSB10 RPL18 HMGN1 MRPL44 TPM4 HDIP1 HAPLN1 RPSA2 RPL30 ISYNA1 MME NPM1 RPL35 NXN SBSPON CNST PPP1R14A IRS2 COL27A1 SOX4 IP6K2 KLF5 NID1 PALLD OLFML2A PABPC1 NUDT1 TP53INP1 CNOT2 RPS7 GLI2 RPL7 ACTA2 CACNA1G ALDH9A1 RXRG PURA RFLNB STK17B SMAD1 CLNS1A ADAMTS18 GPX7 EBPL SMARCD3 COL6A6 UROS SPARC ZNF821 IFT20 LAMC3 TMEM263 ASAP1 COX7A2L EFNB1 RPS27A MYL4 MTURN NAP1L3 PTMA TMEM204 DCLK1 RACK1 VGLL4 PNN COL4A1 APOL4 LIAS MFHAS1 RPS8 EMP2 FNBP1 EEF1A1 RGMB NMD3 ABI2 BCL11B SSPN FAM3C PPP4R2 GNAQ CCDC3 CCDC88A FBL HMGB3 TET1 DLG1 COL8A2 SLC44A1 RPL41 UBE2H RAP1B NME2 PDE1A RBFOX1 TMEM47 TWF1 EGR2 WWTR1 RPL27A RPS15A PFDN5 MAML1 CCT8 XRN2 EEF1B2 SNX18 SIK1 GMCL1 OLFM2 TNN HOXC6 PTDSS1 CRLF1 COL1A2 CHCHD10 MTHFD2 WDR45B CCND1 NRP2 MACF1 ZNF90 SESN3 NACA COXFA4 ZFHX3 PFN2 RAMP1 LMO7 DCP2 ATM PTCH1 RPL8 NDUFB11 ZSWIM6 SPATS2L ANP32B GRAMD1A FKBP11 RPS3A KARS1 RPL17 RPS9 RPL3 CPXM2 COL1A1 ZNF106 B4GALT1 GLT8D2 NBPF10 ZNF711 VANGL2 FAT1 RUNX3 BID GTF2I LIMS1 PCLAF MDM4 IMPDH2 CUX1 PTN BEX3 SERTAD4 NRP1 TBXA2R RHOC PDGFRA TMEM119 COLEC12 NPM3 RPS10 QTMAN HILPDA EML4 RPL38 MGLL PHACTR2 RPL18A AKAP9 PCGF2 SPACDR PDE4D KTN1 B4GALT4 MOB3B COL12A1 CARD16 PARVA ODF2L CCSER2 IRF9 PGM2L1 TSHZ3 ZBTB10 SYNGR1 KIF26B LTBP2 TRIM16 FMNL2 RPS3 MEX3B ITM2C PAWR GPC1 LGR4 LMCD1 PRPF6 GNG2 TBC1D2B CHN1 EIF3E RPL37 KRT16 RUBCNL WDR86 RAI14 HES4 MMP19 NONO C12orf57 JAM2 LAGE3 MAF DAAM1 HDAC9 GPM6B GAMT RPL24 CREB3L1 STON2 MARCKSL1 SEMA5A RPL14 SFRP1 AVIL PGF TELO2 TNMD SSR2 EEF2 LENG8 AKAP13 ADARB1 EVA1A ATP5F1E ACAN MYL6B PHACTR4 PRXL2A CD200 CCNB1IP1 SMYD3 RPL39 ATRX PRELP COL21A1 RPL5 DTX4 GMFG TMOD3 STX11 CNN3 SHOX2 TCF4 RPL36A PLEKHO1 ARHGEF17 LUZP1 ITGAV DGKH EIF3D IGF1 SLC25A6 EIF4B FLRT2 CMC2 CPXM1 EIF3L KCNMB1 RPL31 ANKRD50 LHFPL2 RPS13 ROR2 CDH11 CDO1 C12orf75 FBXO32 CPNE2 LOXL2 PHF14 THOC6 PPM1K NAP1L1 LAMA2 DPH5 PDS5B SLC25A5 PMEPA1 SDC3 COL11A1 ASPN JAG1 CBX5 EPHA3 RPL32 SOCS2 SERPINE2 RPS28 UGT3A2 RPL6 RPS4X CCNG2 SOX2 ATP5MC2 RPL13 BABAM2 PNISR HEY2 BHLHE41 CKAP4 DKK2 MEIS2 HDDC2 RAB13 GJA1 LRRN3 MAGED1 TAF1D RFTN2 AHCY LDHB PXDN CNKSR3 PCDH19 F2RL2 COL6A3 BCL2L1 H4C3 PTRHD1 LRCH1 BTF3 TPBG CFHR1 TBX15 RPL23A LSM7 INHBA RPS11 UTP11 EIF4EBP1 GPATCH8 CSGALNACT2 PRRC1 TNS3 B3GALNT1 ADISSP SH3BP5 RPS14 BZW2 RPS27 ARHGAP42 FRZB DDAH1 ADAMTS9 SLC7A2 LGALS1 ID4 SATB2 MAML2 NUDT14 TAGLN NID2 PYCR1 MAGI1 SNRPD1 CALD1 CIRBP ARL4A MFAP2 THSD4 RPL27 RPL34 CTBP2 RBP4 GCLC FNDC1 SLC1A3 NOTCH3 SLC25A33 RPS6 LEF1 EMID1 SMYD2 NSA2 TTYH3 HMG20B SYNC COL4A2 TRAF4 CTNND1 RPL13A MEX3A RPS18 ARHGAP44 PABPC3 NDUFS5 RPS19 C1QTNF6 OSTC CNN2 TIMM13 KHDRBS1 RPS12 RPL29 RAF1 UBA52 TSPAN13 IDH2 SPHK1 MZT2A GASK1B SLC2A3 DOK6 RNASET2 EIF2S3 RPLP2 RPS16 GSTA4 EZR DR1 F2R TASP1 CEMIP2 MYL11 PAICS A2M PTBP3 RPL26 VCAN ZFYVE16 SUB1 DOK5 RUNX1T1 MARCKS PTPRK MDK RPL35A ALKBH7 SELENOH NREP ERGIC3 RPSA GLRX5 OGN PRICKLE1 TENM3 MYH9 RAB30 MMP28 CXCL1 MYG1 B3GNT2 SCML1 MDFI PAFAH1B3 LPAR6 RPS20 AFF4 KIAA0040 TGFB1 SND1 ACTG1 EDNRB DUSP4 MXRA5 MFSD11 ADAMTS12 NIBAN2 DKK3 RPL28 ISOC2 RPL10A LYPLA1 MLLT11 CAMK2N1 PAFAH1B2 RPL19 MRPL48 MEF2C KLF3 RPL10 CBX1 PRRX1 PPIA DPEP1 RUNX2 CCDC28B PIM1 LTC4S TWSG1 ILF3 PCSK7 GDI2 KLHDC3 RPLP1 RPL4 FMOD RPS21 HS6ST1 DCXR SNRPF SPRY1 RPLP0 HADH CXCR4 SPATS2 TFDP1 RPS29 CSNK1A1 PLP1 PKP4 TSPAN5 COX6C REEP3 MED14 CAPN6 LMO4 RBMX CENPL COL7A1 TANC1 KIFAP3 COMMD2 GAB1 REST SNAI2 ASPA POSTN SEMA6A ROBO2 SSR4 KIAA1217 HES1 VMP1 ANOS1 GULP1 RPL7A UQCRB PCDH20 RPS17 NBEAL1 EIF3H SPRED1 ZNF22 RAB34 RPL23 DCX CYYR1 SUGCT MYO1B C5orf24 ARHGAP10 SYMPK TP53 NICOL1 GBP1 ATP5MG ACOT13 CTDSP2 VIPR2 RPS15 PTGER3 ADAMTS4 RPL9 ARID2 BBLN PTK7 SH3PXD2A JMJD1C RPL21
